Paper: PMC9965366
Source: Rummagene, which extracts columns of genes from supplementary tables. Genes are given as human symbols even where the study used another organism, and not in the table's order.

Column: pharmaceuticals-16-00312.nxml--Protein_Name
Caption: be involved in the progression of Alzheimer’s disease are potential interactors of the amyloid (**Table 1**)  Potential interactors of Aβ and their function in AD progressionUbiquitin-activating enzyme E1GFAPHSP70PTGFRNGAPDHTTRCST3Tip60Fibulin 1SLC25A4EME1
Genes (8): CST3, EME1, GAPDH, GFAP, HSPA1A, PTGFRN, SLC25A4, TTR
